Paper: PMC8558465
Gene lists read by software from the paper's tables and supplementary files (Rummagene). Names were converted to human gene symbols, whatever the organism studied; row order is not kept.

Column: Data_Sheet_1.xls-Table_S1-Unnamed_1
Caption: rank aggregation analysis, we selected 50 robust malignant markers and 50 robust non-malignant markers (**Supplementary Table 1**)  Click here for additional data file
Genes (100): CKB, CKMT2, PSCA, ATP4A, IDO1, DNER, MMP1, PDILT, SCARA5, COL11A1, MAGEA12, C16orf89, HOXA13, CBLIF, CDH17, ESM1, ATP4B, RDH12, CLDN7, TCEAL2, IL11, CST1, GKN2, CPA2, OLR1, LTF, MT1M, TNFRSF11B, CXCL1, TREM2, KCNJ16, GDF15, ADH7, C4BPA, MYOC, RPRM, PSAPL1, MAGEA6, SCGB2A1, PRIMA1, CLDN1, PLA2G7, FBP2, PPP1R3C, FNDC1, CWH43, LYVE1, SH3GL2, HOXA10, KLK6, MMP3, GHRL, LIPF, ALDH3A1, C2CD4A, CXCL10, CHI3L1, MAMDC2, CXCL6, TFF2, KCNE2, COL1A1, CHIA, ESRRG, WNT2, TFF1, HOXC10, SIGLEC11, APOC1, NEB, ECT2, TOP2A, IGF2BP3, CLDN2, MMP7, COL10A1, TMEM100, GKN1, DPT, HPGD, MAL, CTHRC1, SULF1, AQP4, KIF14, SST, CXCL9, CT83, CLEC5A, SOSTDC1, STK31, SPP1, PLP1, AMPD1, INHBA, COL4A6, MSLN, WDR72, PGC, FAP

Column: Data_Sheet_1.xls-Table_S2-Table_S2_Malignant_cell_cluster_markers
Caption: rank aggregation analysis, we selected 50 robust malignant markers and 50 robust non-malignant markers (**Supplementary Table 1**)  Click here for additional data file
Genes (758): PCNA, FUOM, HLA-E, RGS1, ARLN, PSCA, DCTPP1, RPS11, FABP1, ELF3, DAD1, KRT18, GNG12, UPP1, MAD2L1, VDAC1, HNRNPA0, MIDN, PPDPF, SPINT2, TMEM219, RPS15, RAN, MSMB, RPS24, FTL, BRK1, MUC2, LRP10, TMC5, PLEKHJ1, BLVRB, PLAC8, PRR13, RBM47, ZNG1A, EFHD2, SCG5, SLC25A3, TMEM98, VIM, RAMP1, NDUFA8, CLTB, LDHB, AHNAK, FOS, CDC20, SYAP1, RPL7A, PPP1R15A, NDUFC2, RPL12, IFI27, ITGA6, SNX9, LTAP1, ADI1, ANPEP, RHOF, FCGRT, NDUFB6, EMC6, AGR3, LSM4, MAPK3, RAB11A, MT1G, PABPC1, S100P, RPS15A, ACADVL, HSPA8, RPL5, PABPN1, CAPN8, KLF5, EIF4H, PPP1R11, NME3, DDX5, MAL2, ATRAID, CKMT1B, C11orf86, LMO7, ATP6V1G1, RIOK3, RPS4Y1, CDK2AP2, LGALS4, MRPS18A, DUT, MEP1A, FTH1, JUNB, SKP1, SDCBP, HNRNPR, SET, RPL38, AGR2, GFPT1, SNX3, MISP, GPA33, OST4, RPLP1, PSMB5, NOP10, NDUFA9, TM4SF4, MRPL54, TMEM147, TUBA1B, DDX21, CCND2, VSIG1, MRPL43, RPS14, ARL14, EIF6, GDF15, TK1, PRDX5, MRPL32, RBM3, GDI2, SERINC2, LSM5, IL32, ATP6V0E1, SERPINB1, TSC22D3, CAT, MYL12B, EZR, MALL, HEPACAM2, CD59, HSPA5, MCM7, RPL36A, PBK, COXFA4L3, RPS10, FOSB, GPX2, RHOC, CISD3, CHMP2A, PRDX2, CD99, APEX1, COX5A, RBM8A, COX7A2L, OSTC, ERH, FXYD3, TAF9, CAPG, CYBA, TSC22D1, COX7C, MTCH2, PYURF, MTCH1, NQO1, CCL5, PHGR1, EPS8L1, GSN, TIMP1, EEF1D, VAMP2, PPP2R1A, CENPM, CYSTM1, SLC39A4, NPC2, PDZK1IP1, TPM1, TOMM22, NDUFB3, GNG5, S100A4, FKBP1A, TMEM230, RPSA, HSPE1, POMP, GTF2H5, RPL17, HTATIP2, SPCS2, UQCRFS1, RAB10, REG1A, TUBB2A, TUBB4B, BTF3, ARPC1A, GATM, ASF1B, RPL13A, VAMP8, MS4A8, CFL1, PTMA, GABARAPL2, STRAP, OAS1, ASL, PDCD6, TMEM14A, GJB3, SMDT1, RPL30, SRI, LGALS1, BIK, RPL39, SUB1, HNRNPF, SLC25A6, MYL6, TMED2, COA3, DYNLT1, ECHS1, VILL, RRM2, SPINT1, TPD52, QSOX1, HADH, S100A6, UBE2N, GAPDH, RPS8, CCL15, SLPI, MRPL16, HSD17B11, CD3D, MMP1, HSP90AB1, PEBP1, CTTN, RPS9, MKKS, COPE, SDR16C5, CNIH1, RPL22, RPS2, RSL24D1, ASAH1, EMP3, RPS5, TMEM59, KCTD12, REG4, DSC2, GADD45GIP1, TMED9, SLC12A2, RPL19, SRP9, CD164, RAB1A, HSPB1, MUC1, CA2, CTNNA1, SSR1, SULT2B1, PRELID1, PRSS3, SUMO1, ENO1, HMOX2, CLDN3, PRDX4, SDHC, COX6C, KLK10, RPL23, AKR7A3, RPS12, BANF1, ENSA, FHL2, SLC38A11, MVP, PLP2, GHITM, RPL31, PTTG1, NDUFV1, GPRC5A, ALDH1A1, RPL32, UBE2D3, UBE2I, AKR1B10, CEACAM5, NDUFAB1, MT1F, SRSF5, ARPC3, CTNNB1, CIRBP, PPIC, ARF4, PPP1R1B, EMP1, SMS, CTSS, CD63, RASSF7, CAPZA2, COX7B, POLD4, VAPA, RPL34, MDH2, TMEM134, CXCL3, PLEC, PTPRC, PTGES3, GALE, TSPO, HOPX, RPS3A, SNRPB, PTBP1, NR0B2, SRSF2, RSL1D1, IDH3G, COMT, TAX1BP3, EEF2, COX8A, CDK1, LDHA, RPS25, TM4SF1, CTSH, CES2, EIF1, PRDX3, DECR1, LMAN2, ZDHHC3, AHCY, DTYMK, MYL12A, NUCLEOLIN, RPS7, GSTM3, IL1R2, HLA-B, CLIC1, RAB4A, ZFP36L2, MORF4L1, WFDC2, RNF167, MRPL14, GLRX3, LIMA1, NSA2, ST13, GINS2, TMSB4X, PRDX6, EDN1, HMGN1, DSTN, RPL14, EEF1A1, IL1RN, RHOD, AGPAT2, SPCS1, CALM1, RPL11, ANXA10, HMGB2, GPSM3, CDKN3, POLR2K, CCDC25, GIPC1, VSIG2, GTF3C6, HINT1, CA9, RPS20, CD55, HSPA1A, MIEN1, GSTM4, SPINK1, TALDO1, OCIAD2, TUBB2B, PRDX1, NHP2, ETFB, MMADHC, SH3YL1, HPGD, ANXA3, GSKIP, COPZ1, TMEM167A, TSPAN8, FDPS, MRPL23, LAMB3, EPS8, PPA1, CMAS, NHERF1, ABHD2, TFF3, TGIF1, CXCR6, MRPS21, PGAM1, NDUFA10, RPL7, SUMO2, CXCL16, ANXA1, MRPL50, TMEM123, TINAGL1, RPL28, LGALS3, RPL36, ALDH2, KLK11, ZNF706, CD52, SYNGR2, EPCAM, PERP, AADAC, SEC11A, CLU, HERPUD1, BIRC5, GPX1, CRB3, GGCT, DDX17, CHMP5, MRPL51, RPL18, CTSB, SDC4, TRIM54, RPLP0, ANXA5, CORO1B, IMP3, SNRPF, VPS29, CYB5A, MRPL42, HDAC1, IMPDH2, CKS1B, VDAC2, AZGP1, PLA2G10, NUSAP1, PAPOLA, LAMTOR2, GCNT3, NDUFA1, MT1E, LSR, ARPC5, SEC61B, SRGN, CKS2, CST3, TUBB, EIF3E, DYNC2I2, RPL10A, DNAJB9, RAB25, SNRPD2, USH1C, RPL9, AP1M2, UQCRC1, CENPW, GOLM1, CASP7, MPST, HMGN2, ADIRF, UXT, OLFM4, SRP14, TSPAN1, EEF1B2, CYCS, VDAC3, NDUFB1, GADD45B, UQCRC2, LRRC59, S100A16, RPS27L, CYC1, SIVA1, PPIA, SH3BGRL3, NDFIP1, SSR4, SULT1C2, DNAJB1, UGP2, CLDN4, TMED10, GUK1, RPL15, EIF4E, MGST1, ALDOA, TFF2, ID3, GBP3, HLA-A, FAM3D, RPL8, RPS13, MT1M, RPL3, SLC44A4, RPL13, EIF3H, MRPL12, ACTG1, TUBA1A, ZWINT, UBE2C, PDE4C, MRPL55, UQCRH, SMIM15, PSMB8, PIGR, TXN, FABP5, SNF8, SEC11C, SCP2, COX4I1, GSTP1, S100A10, CLDN18, LSM7, RHEB, FIS1, PFN1, HIGD1A, RPL35A, PDIA6, MMP28, NOB1, SPTBN1, SERPINB5, ATP6V0B, SLC25A5, PRR15L, CRYBA2, PRAP1, NPM1, TUFM, COMMD6, MORF4L2, ZFP36L1, RPLP2, HSD17B2, HSP90AA1, PLEK2, RPS27A, ANXA2, RPL37, LGALS3BP, COMTD1, ABHD11, ARPC2, RPS19, COX16, RPS3, SDCBP2, KRTCAP3, MUC13, TPMT, C11orf58, PKM, ANXA4, EIF3F, RPL6, NDUFB9, ZFP36, RPS21, IER3, MKRN1, CHCHD5, SUCLG2, CLDN23, SMIM22, EDF1, SAR1B, SYPL1, RPL23A, GDPD3, GUCA2B, B2M, DEK, RPS6, MGST2, KRT7, UQCR10, SERP1, SERPINB6, CD44, RPN1, HNRNPA1, DNPH1, RPL37A, MT2A, LAPTM4A, LAMTOR5, PHLDA2, COX7A2, YWHAQ, UBB, BAG1, C12orf75, SOX4, CAP1, FEN1, SERPINA1, C19orf53, RPS29, UBE2V2, IDH3B, UBC, PHB1, RANBP1, STMN1, ID1, NDUFB5, SFN, VIL1, ACTB, FIBP, CEACAM6, CDC42, RPL27, LYZ, MRPL20, PON2, MRPL22, TMEM106C, RPS23, RPL26, TMEM54, HMGA1, DPY30, RPL29, AP3S1, CCL28, MT1X, IDH2, COXFA4, SRSF11, CTSE, HMGB1, MSRB2, HSPD1, NEDD8, RPL35, S100A14, KRT20, RPS18, RPSA2, DNAJB11, S100A11, TMEM50A, TSPAN15, TSPAN3, PDIA4, MDK, MPC2, UQCRQ, HLA-C, MARCKSL1, CBR1, TIMM13, ITM2B, CALM2, TXNDC17, KRT19, TOMM20, KPNA2, CPS1, TFF1, DNAJA1, MUC5AC, AK1, HSPBP1, MYC, APRT, CSTB, NDUFB7, PCBD1, RAB27B, OAT, CDH17, SNRPE, MRPL13, C19orf33, CIB1, LAPTM5, CLDN15, PRKCSH, UBE2T, YIF1A, KRT8, ETHE1, SEC61G, GPR183, AKR1C3, RPL21, RPL4, RPS4X, MGST3, PLLP, ISG20, ATF4, SDHD, CD9, GABARAP

Column: Data_Sheet_1.xls-Table_S3-Table_S3_The_result_of_branched_expression_analysis_modeling
Caption: rank aggregation analysis, we selected 50 robust malignant markers and 50 robust non-malignant markers (**Supplementary Table 1**)  Click here for additional data file
Genes (590): HSPD1, RPS4Y1, SYNGR2, KLF5, SNRPF, PTTG1, SLC25A5, SEC61G, ANXA1, RGS1, CDC20, RPS25, MT1E, DNAJB9, GSTP1, ARL14, PRDX3, VIM, MMP1, MGST2, CYSTM1, TSPAN1, NDUFV1, CAP1, SNX9, VAMP2, EIF3F, OCIAD2, S100A4, ABHD2, GADD45GIP1, SFN, PRR15L, MRPL12, PRELID1, SLC25A3, VAPA, GDI2, HMGB2, MEP1A, LSM5, EPS8L1, COX7A2, CTSS, PPIA, RIOK3, SULT2B1, CD164, NQO1, CCL15, DDX5, RPL11, TMSB4X, PSMB8, FEN1, PDIA6, S100A11, PRDX2, TMEM147, COX7C, SAR1B, HSPBP1, LRP10, RPS15A, MKKS, RAB10, ACTB, FOS, PSMB5, FABP5, PFN1, RSL1D1, SRSF2, TM4SF4, GADD45B, HSPA1A, TRIM54, TMEM59, SRGN, KRT8, CLIC1, CBR1, HSD17B2, SRI, KRT7, CA2, EMP3, TMC5, RPL37A, SERPINB5, LAPTM4A, RPS8, EEF1A1, RPS3, CA9, MAL2, CIB1, IL1RN, RPL23, REG1A, RBM3, S100A14, OAS1, COX4I1, GPSM3, GDF15, FTL, COXFA4L3, VSIG1, RAB27B, LIMA1, CLDN15, CAPZA2, CENPW, GABARAP, SPINT1, MRPL51, PHLDA2, SMS, COX8A, RPLP1, GINS2, MDH2, EDN1, PCBD1, FCGRT, PLLP, NDUFB3, RPL18, RPL27, SKP1, RPL19, RPL7, MS4A8, GTF3C6, DNAJA1, SCG5, UQCRC1, ANXA3, GNG12, GUK1, VILL, PLEKHJ1, ANXA2, KLK11, ETHE1, COXFA4, CKMT1B, PLP2, MT1G, RPL35A, IL32, SDC4, RPL10A, CD52, RPL28, EZR, CFL1, TIMM13, MORF4L2, NOB1, VAMP8, EEF1B2, RPS4X, RPL37, CLDN4, MRPL16, SERPINB1, IL1R2, MT1X, CD55, ELF3, CD59, PRAP1, S100A10, FTH1, TPM1, UQCRH, ERH, PHGR1, GABARAPL2, HSPB1, RHOC, HSPA5, PPP1R1B, CRYBA2, CXCL3, RPS21, GDPD3, PDCD6, TMEM167A, MSRB2, HEPACAM2, KRT20, IMP3, RPS20, GATM, TUFM, HPGD, EFHD2, SOX4, HLA-A, EMP1, PRDX4, NDUFAB1, RPL22, GOLM1, RAB25, COX7B, PCNA, ENO1, UBE2C, MGST3, DUT, GCNT3, SPCS1, AGR3, CEACAM5, HIGD1A, RPSA2, RPS12, LGALS3, RPS10, KRT19, UQCRQ, MRPL42, FIBP, HNRNPA1, NHERF1, CKS1B, RPL17, GLRX3, RPL5, ANPEP, NDUFA1, RPS27A, SERINC2, S100A16, EIF3H, FKBP1A, ARPC3, HSP90AA1, VDAC1, LTAP1, MTCH2, SYPL1, SSR4, DSC2, MUC5AC, SLC38A11, B2M, GPX1, BANF1, RHOF, RPS24, C19orf33, GUCA2B, HADH, RRM2, FABP1, PSCA, EIF6, NDFIP1, NDUFC2, RPSA, TPD52, TALDO1, RPL36, ISG20, SDCBP2, SIVA1, RPL7A, TMEM50A, COX5A, DDX17, SH3YL1, NOP10, PLEK2, LGALS1, CCL5, CDC42, RPS3A, CLDN23, EIF3E, RPS5, TM4SF1, PRDX6, AGPAT2, TFF2, CLDN18, RPS6, UQCRC2, DCTPP1, CD99, TPMT, SERPINA1, RANBP1, RPS13, AHNAK, MT2A, MAPK3, IFI27, DYNLT1, FOSB, SLC39A4, STMN1, CENPM, RPL38, SPINK1, RPL4, DYNC2I2, RAB11A, YIF1A, RPL29, PPA1, RAN, NDUFA10, NDUFB5, MRPL20, GSN, RPL15, ZDHHC3, RPL31, RPS2, SERPINB6, TUBA1B, CALM2, PRDX1, RPL6, CTSH, ARPC1A, TXN, CTNNB1, TMEM54, NDUFB7, COMT, ASF1B, MARCKSL1, MMP28, GFPT1, SPCS2, CHMP5, LMO7, NPM1, DNAJB1, SRSF5, GNG5, TSC22D3, RNF167, BRK1, COX16, NUCLEOLIN, SDHC, MTCH1, CYCS, UQCRFS1, CMAS, CTTN, GPA33, CDK2AP2, HSPA8, MYL12B, FUOM, NR0B2, WFDC2, MRPL55, GIPC1, BIRC5, SH3BGRL3, MRPL43, S100A6, ANXA4, GALE, CDKN3, TMEM98, RBM47, CKS2, TMEM106C, SDCBP, C11orf86, CALM1, HSD17B11, MAD2L1, UBE2T, ACTG1, SYAP1, AP3S1, HMGB1, RPS9, CCND2, HSP90AB1, HMGA1, AGR2, PGAM1, EIF4H, CIRBP, RPL26, MRPL14, RHOD, MSMB, GPRC5A, MCM7, FAM3D, TUBB2A, CES2, UBB, REG4, TOMM22, CLTB, MRPL23, SPTBN1, IMPDH2, SLC25A6, HINT1, CSTB, KLK10, HLA-E, PABPC1, PKM, COPZ1, DAD1, CEACAM6, RPL39, EPS8, GJB3, MT1F, CISD3, RPL8, TSPAN3, S100P, ATP6V0B, CST3, ITGA6, ID3, RPS19, LMAN2, ECHS1, CD3D, NHP2, CD63, EEF2, GSKIP, KRTCAP3, RPL34, MUC13, GSTM4, RPL32, GAPDH, BIK, TUBA1A, TUBB, ZNG1A, HOPX, PHB1, RPL3, MRPL32, CD9, RPS7, CLU, APRT, SDHD, TK1, TSPAN15, LDHB, ITM2B, HMOX2, RPL23A, MDK, TSPO, PRR13, RPL9, RPS27L, UBE2I, ALDOA, TUBB4B, CAPG, RPL21, RPLP2, HSPE1, AP1M2, SCP2, ALDH1A1, AADAC, RPL36A, LSM4, RPLP0, EMC6, RPS23, MUC1, RPS18, TFF1, ANXA10, RPL14, DEK, TSPAN8, TIMP1, HERPUD1, ATF4, PLAC8, RPS14, RPL13, NDUFB9, SUMO2, CYC1, TMEM14A, SLC44A4, RAMP1, RPL30, MYL6, TFF3, UBC, SULT1C2, KRT18, POLD4, UBE2N, SEC11A, CASP7, APEX1, PRSS3, C11orf58, RPL13A, GGCT, ZFP36L2, GBP3, TAX1BP3, MGST1, PEBP1, ATP6V1G1, BTF3, LAMB3, EIF1, ZWINT, LYZ, SRP14, LDHA, UGP2, SLPI, NDUFA9, TUBB2B, KCTD12, JUNB, VSIG2, RSL24D1, ALDH2, UPP1, AZGP1, POMP, POLR2K, MIDN, SUB1, ARPC2, MALL, MPST, RAB4A, C12orf75, OLFM4, GPX2, PLEC, PBK, MUC2, TMEM219, MORF4L1, SUMO1, LGALS4, HNRNPF, CTSE, ADIRF, SNRPB, LRRC59, SMIM22, SEC11C, COX6C, DNPH1, AHCY, HLA-B, MT1M, CTSB, CDH17, RPL12, VDAC2, AKR1B10, IDH2, TSC22D1, UQCR10, DTYMK, FXYD3, AKR7A3, CTNNA1, PIGR, PPP1R15A

Column: Data_Sheet_1.xls-Table_S4-Table_S4_Univariable_and_Mutivariable_Cox_proportional_hazards_regression_analysis
Caption: rank aggregation analysis, we selected 50 robust malignant markers and 50 robust non-malignant markers (**Supplementary Table 1**)  Click here for additional data file
Genes (34): ZFP36, PTMA, CD59, ASF1B, GADD45B, FEN1, SH3YL1, TUBB2A, PRR15L, EFHD2, AADAC, ANXA5, CRB3, AK1, CXCR6, PRKCSH, SRI, TUBA1A, GABARAPL2, FNDC1, CTHRC1, COL10A1, MUC13, RPS4X, NPC2, VIM, FAP, RGS1, RAMP1, UPP1, INHBA, HMGB2, TSC22D3, KLF5
